Paper: PMC9708595 (part 5 of 25)
Source: Rummagene, which extracts columns of genes from supplementary tables. Genes are given as human symbols even where the study used another organism, and not in the table's order.

Column: 41380_2022_1621_MOESM2_ESM.xlsx-S1-gene_sets-ASC2
Caption: All **1**  Supplementary tables
Genes (1457): SOX12, DDX59, PDE4DIP, ZMAT1, AGPAT5, FZD3, ANKDD1A, RANBP3L, RPF1, VCF2, SRSF3, ARHGEF10, TSC22D2, NFATC4, METTL22, LSAMP, IRF9, DNAJC3, WHR1, DDAH1, SMOX, TBC1D17, FOXRED2, PHF11, MT1X, ZNF154, LDHB, NRBP2, SLC48A1, PCBP4, RABL3, PLEC, CHPF, ASIC1, PML, ACSS3, NOTCH1, HEMK1, MYBPC1, PIK3R4, DRC11, DCLK2, EPHX2, PHRF1, ANKRD45, PRKD1, MYH7B, RBM12B, NR1D2, CYP4F3, QPRT, GSN, CEP78, SMC1A, ZXDC, MOV10, AHCYL1, AHCYL2, INSYN1, PITPNC1, SMARCD2, AMER2, CECR2, ALPK1, NBPF12, ASPNAT, BCAT2, PCYT1B, HEPH, PLK5, COX20, ZNF480, SPAG9, FRS2, MXD3, FAM227A, TNIK, GK5, IRAG1, TTPA, RARRES2, CASKIN2, AP5B1, WDR49, CACHD1, UFL1, UBR4, ID4, FAM171A1, DDAH2, CLU, LAMB2, SRRD, HSD17B14, TXNRD1, PLIN3, TLR4, MAPKAP1, SESN3, GABPA, TRAM1L1, IRF2BP2, PAAF1, ADAMTS9, FAM120C, EPHB1, COQ8B, PEX2, MUTYH, RHOQ, HSBP1L1, FRMD6, TET1, SHROOM2, HILPDA, NEBL, DOCK7, DOCK1, CARD19, EFEMP2, PFKFB2, CA5B, LRRC75B, METRN, RBCK1, INTS9, TDP2, ACYP2, TNFRSF1A, ATP7A, LRRC8A, TRIM66, STK33, CMYA5, ZFP82, ZNF680, MRPL24, GRAMD4, AK4, TSSC4, SHROOM1, CSGALNACT1, PPP1R1B, HSD17B7, PKIA, CTNNA2, TSC22D4, ZBED4, C1orf198, CACUL1, THAP6, NUBPL, NPFFR1, SIGIRR, DCLRE1C, KCNN2, ZNF571, IL17RB, NFE2L2, SLC18B1, ZFP36L2, MVP, ENKUR, RAB34, NUP188, NAV2, C2CD2, POLR3H, RAMP1, CMBL, SNED1, GMNN, FGD4, GLIS3, ZNF594, TMEM116, MTCH2, IQCK, PFKFB3, AKR7A2, PRIM1, MTMR10, RAB30, HSPD1, ZBTB47, SLC26A6, ISG15, FAM120AOS, OAT, SLC5A3, EXOSC3, USPL1, S100A1, TTLL3, POU3F2, OTUD7B, CKB, SYCP3, RPP38, BLVRA, KATNAL2, DUSP18, DHTKD1, RAD9A, WWOX, GRIN2C, KLF15, SASS6, IFI44, GLUL, EMX2, SLC66A1, NTNG2, AASS, DDX3X, DCUN1D5, INPP5K, BCL7C, ITM2C, LRP6, LGR4, STOX1, ADI1, NMD3, RPS25, DBF4B, ZIC2, ZFP36L1, PFKL, DMPK, EGLN3, KANSL3, SPON1, PAQR8, HHATL, SMG7, NR2F1, TTC31, UACA, SLC1A2, TOB2, ABCA1, YWHAE, SREBF1, KAT2B, ZNF516, TUBB2B, PPP1R15A, ELMOD2, GREB1, FAM107A, MDC1, UBC, BRINP1, FHIP1B, SLC6A11, L3MBTL4, CHTOP, TCEA3, PAMR1, KCTD18, ABCD2, CEP85L, RBM28, ZNF283, ZNF75D, BBS2, PDLIM3, ADRB1, AGPAT3, EMSY, FRMPD2, SLC25A37, MAPRE1, ACOT13, RNF19A, COPS7B, GAPDH, ZNF438, LPP, RGL2, PIEZO1, CNPY4, ZNF277, PARL, GNA13, UAP1L1, SLC25A51, SPEG, INVS, C1RL, AKAP19, SOX5, SYTL4, BMP1, IZUMO4, SPPL2B, CSRP1, CAMKMT, BICD1, FYB2, PAX6, ARHGEF10L, SERPINI2, FNBP1L, COMMD1, NOTCH2, SRRT, PHACTR2, PRDM5, MIS12, TTLL4, MT2A, BICC1, HMG20B, EMID1, GABARAP, JUNB, ACSS1, GCDH, ZNF35, TTC28, HFM1, ETFRF1, ABRAXAS1, ZNF112, GALNT4, GPR37L1, DNAJB1, SEMA3A, CYCS, PTPRZ1, SENP3, SCG3, SALL2, GATM, ERI1, TRAF1, MACF1, ITPR2, DTNA, ZNF200, EIF2S3, IL17RC, INPP4B, ATF7IP, JUN, MEPCE, FGD6, PRDX4, ARVCF, FASN, SLC38A3, KIF1B, SC5D, AK3, SERPINE2, PAFAH2, RMI1, PFKP, INTU, PLOD2, COL4A5, GTPBP1, RGS9, FSTL1, GUCY1A1, SFXN5, NBPF1, PAFAH1B3, TET2, YOD1, APOE, MGAT4C, IL11RA, ELOVL2, TMEM234, ANOS1, TLCD5, PHYKPL, CSF1, TRPS1, VAMP7, RXRA, OBSL1, TRMT10A, PREX2, CPE, PHYHIPL, GPT2, BMP2K, TTN, IDI1, ASB13, FERMT2, DDR2, ERRFI1, PTGDS, TMED8, VEGFA, VAC14, COL16A1, PIK3IP1, GABBR1, GASK1B, SLC38A1, MITD1, RFTN2, TFB2M, SGSM2, CTH, HSP90AA1, PRKG1, ANO8, ATP13A3, OGFRL1, S100A13, RASSF4, GPRC5C, LCOR, FAM171B, MAP3K5, SRGAP1, RAVER2, TP53BP2, LLGL1, LTBP1, ANKRD29, ID1, TTI1, PDE9A, ZFYVE26, AGL, STRIP2, FOXO1, TRPV3, MAGOHB, NAV1, LGI1, TATDN2, NKAIN4, ZFAND5, VANGL2, HEPACAM, NFIA, OSGIN2, PLXNA3, CCDC14, SARNP, IMPA1, PER3, ITGA7, FSIP2, MYL5, EXPH5, DPYSL3, DNPEP, FUZ, FBXO30, ATAT1, B3GLCT, MTERF2, KLF7, RNF169, MT3, KCTD6, ZBED6, PMP2, RUFY3, ARHGEF40, WFS1, GPSM1, TCEAL9, ARRB1, SOX2, S100B, HSCB, SEMA4B, SLC27A1, C4orf36, SRSF1, DDX11, TRIM8, KNSTRN, GPR19, PLEKHH3, BEND7, EML3, GPR137B, ALAD, SMAD9, ASCL1, MAML2, SNTA1, ZNF343, XPNPEP3, SERPING1, CYP20A1, NHSL1, PYROXD2, PSMD5, ZDHHC24, ADAMTSL3, GALNT15, TAS2R14, NUP58, TCF3, ITGB8, NASP, CDKN2AIP, RGS2, SLC4A4, BCAR3, JUND, POLR2J, ANKRD9, ALDH7A1, ARMH4, BAG2, ZNF596, TAF8, KLHL23, LAP3, SLC6A8, PAPLN, PRAF2, SPARCL1, PLIN5, MT1F, ZNF621, ADCY8, FAM184A, CRY2, EIF2B4, NSMCE2, DNASE2, FGFRL1, SP1, FMN2, PYGO1, PPFIA1, NMT1, FUT9, NTM, PDGFRB, HINT2, CPNE6, MRAS, PNPLA8, KANK2, AGT, CHI3L1, PLTP, MIER3, ITGB4, PHLPP1, RSU1, MT1G, LFNG, CSDC2, DDR1, S1PR1, IFIT3, THBS2, ASXL2, SEMA3B, IDNK, CDH20, NACC2, PTCD2, MT1M, PLIN2, WDR45, PEX11A, MEX3C, SLC7A2, HIPK2, RFXANK, GJA1, SPG21, MYO10, MED12, TBL1X, ATN1, KCNJ10, NBPF3, ABLIM1, TMT1A, TULP3, ARRDC4, NSUN6, SYNPO2, PRDM16, COPS9, PYGB, NEK1, SDC4, TFIP11, MADCAM1, KREMEN1, WWC1, PDLIM5, CBR1, WBP2NL, IFT27, DAD1, AGFG2, ARHGEF26, TMEM170A, SMAD1, PHACTR3, ABI1, B4GALNT4, MSI2, SDK2, MLX, PFKFB4, NT5C2, GPM6B, ZCWPW2, SLCO1C1, SLC35G2, ZNF347, PPP2R3B, ACSL6, HAUS7, GABRG1, PRRX1, TTYH1, MERTK, NDUFA6, TIMM21, PON2, MT1E, NOSIP, ARHGEF4, PRR11, MRPL20, BDH2, PBXIP1, SDC3, NOL3, TDRD3, DDHD1, ETV6, ASAP2, PCDH10, OARD1, COG4, PLCG1, RHPN1, NUP88, LSM14B, ROM1, PLCE1, GSTM4, ERBIN, NBPF14, FOXG1, SF1, GATD1, TMEM47, ARMH1, SNX24, BRCA1, PCSK5, CHPT1, ATP10D, EBF4, WASHC3, SPAG1, ENO1, GABRA2, MFHAS1, MYLK, MMP28, GGCX, CDC42EP4, ENTPD2, RND1, ZSCAN12, ZHX3, BRD2, SLC25A13, ATP1A2, DDX39B, IFI27L2, TRAF4, PLXNB1, PAQR6, COG5, HSPA1B, BAALC, TRIM45, MMD2, FNBP1, MYO15B, ARFIP1, CDH4, KNDC1, C3orf70, TMEM94, LCN12, PTPN23, HSPA1A, PRDX1, CAMK2G, SLC1A4, NCAPD3, KATNA1, NOP9, POP5, MXI1, ZNF774, MYORG, FAT1, PCBD2, TEP1, FAM229B, FAM114A2, MICALL2, IQUB, ERV3-1, POC1B, C18orf21, SPTBN1, EZR, PHF23, FBXO2, D2HGDH, NDUFAF6, SLC14A1, ASPH, NCKAP5, LAMA1, GLUD1, DPY19L3, PXYLP1, BAZ2B, KBTBD11, EXOC4, SH3BGR, CD44, SASH1, RHOBTB3, SLC16A9, AHNAK, RIC1, RORB, PARP10, OSER1, KCTD9, PRCP, ACOT9, TCTN1, RO60, CD38, BCL2, SLC1A3, CSGALNACT2, ZFHX4, SPARC, SCRIB, POLR3C, FAM76B, ADCY2, TNS3, SUPT3H, IER5L, CD63, ATG4A, COL5A3, HAPSTR1, CKMT2, LHX2, HIP1R, MSANTD4, COMMD9, HSPB8, ZNRF3, SMAD5, TRIM47, PPP1R1A, ZNF587, FOS, DPF3, ANKRD6, TMEM216, IGFBP5, HSPE1, HS2ST1, ANGPTL4, FABP7, PINLYP, STARD3, CTNND2, AEBP1, FTH1, HMGN2, RBAK-RBAKDN, PPP2CB, SLC16A2, RNF213, FGFR3, TTLL5, G3BP1, RAPGEF3, FANCG, FGF1, ZNF76, NBPF9, TMEM143, DARS1, TMEM150A, LONP2, PRRC1, CCDC7, PADI2, LAMA4, ZNF395, CCDC191, XPR1, PEA15, PPP2R2B, MAMDC4, HOMER3, GAR1, HDDC2, HIF1A, CSPG5, LEPROT, ECHDC2, NPL, HADHB, RAB11FIP2, STK11, DDIT4, WLS, USP3, AGO2, HDAC1, ALDOA, CYP4V2, PDZD11, TLE1, CNTFR, ETAA1, HNRNPA1L2, HSPA8, ZNF606, ADD3, SLC25A25, HAP1, LPIN1, DHRS3, ARAF, DLG5, PPP1R3C, FBXW8, ZNF460, AIFM3, RAB27A, PPP1R16A, POFUT2, DISP2, NBPF10, MTA2, NCAN, SWT1, ABCC9, RMDN1, TXNIP, RGS20, GKAP1, ZNF221, CLDN10, NSMF, SORBS3, SNORC, SERF2, FARP1, TTC12, ATP1B2, MAPDA, ZNF404, ARSD, ZNF227, SLC41A1, IFI27L1, ACCS, PCBD1, SCML1, HMBOX1, VSIG10, ENHO, BGN, C1QBP, MAPKAPK2, EFEMP1, ZNF181, GZF1, GABPB2, MPC1, ADHFE1, PRELP, RMND1, HIF3A, NBPF20, PHF19, CASP3, STON2, SAMD4A, NRARP, MROH7, F3, GRAMD2B, GTF3C6, ZNF226, ID3, TMEM14C, ELN, DAAM2, PDP2, SEC14L2, SORBS1, ZHX2, ZNF274, ZNF808, NEB, BCAN, FKBP10, FAM161B, SDHAF2, OPHN1, KIAA1671, POGLUT3, ST3GAL2, KIF6, RYR3, DALRD3, ACSBG1, ANTXR1, NBPF11, KIAA1755, ZNF433, ACACB, APC2, PAWR, MLC1, ZNF334, SH3BP2, NHERF1, EIF3J, TUG1, SSPN, RCHY1, NUPR1, PHGDH, PALM, TLE3, RFX2, ZNF383, ZNF275, CLDN15, BMPR1B, AVL9, TRIM65, IGSF11, MORC2, MAD2L2, POMT2, LIAS, XAF1, KCTD15, NADK2, ZNF844, AIFM1, ABI3BP, MVB12A, APC, TMEM91, ZNF641, DST, ITGAV, NUP43, LIX1L, ZNF462, NME6, CTSO, LGALS3, HSPA5, ZRANB1, NOA1, DCAF12, WDR6, CRB1, PLD2, SLC22A5, FLYWCH1, ZNF880, RGS11, ADRA1A, CRYAB, TRIB2, IRF1, APAF1, GFAP, NR4A2, JMJD8, FADS1, LPAR4, KANK1, RAB29, AQP4, CARS2, TCF7L2, SPAG7, RGN, TRIL, UNK, BOC, ADGRV1, SNX21, MYH15, VPS72, NDC1, GCLC, WNT3, ASPSCR1, ECE1, GEMIN8, BEST1, DISP3, TEX15, SAMD9L, FEZ1, BCL6, XAB2, POLL, STUM, ZIC1, COMMD4, COL21A1, MAP3K13, NICN1, MCMBP, RGS16, PHYH, EDARADD, MST1, VEGFB, SIRAL2, MYCBPAP, SEPTIN9, EIF4A3, DIO2, ZNF385A, DUSP11, KIAA1614, THBS4, UBE2A, TPPP3, CTSH, ZNF717, MAPK12, GOLIM4, RGMA, SPIRE1, RAB4A, CBX5, SOX13, CST3, CLYBL, KITLG, ANO6, ASCC2, GFPT2, GAREM1, FN3K, PLEKHG1, PLCD3, SLC29A2, AFF1, ALDH4A1, IGDCC3, ZNF426, APCDD1, TSHZ2, LRP10, ASTN2, RIMKLB, ACOT11, HES6, DPP10, SLC35A2, B3GAT2, FLNA, JAM2, ZNF879, DBF4, GTF2IRD1, RIMOC1, RERG, WASF3, GADD45B, CNN3, TESK2, MEP1A, COMMD6, ZNF629, DDIT3, LIFR, KAT2A, TCEA1, SELENBP1, DECR1, LRRC58, LMO3, BMPR1A, DDX31, TDRP, USH1C, DENND2B, FADS3, QKI, HYPK, PNPLA7, RPS4Y1, TFE3, TRMT2B, APPL2, NPIPB15, LRRC75A, PHC1, APBB3, TECR, PLEKHG3, RDX, LIMK2, ZNF555, CARMIL1, MIEF1, PLCD4, TRPV1, CTDSPL, HES1, TJP2, PRODH, CHD4, NR1D1, ITPKB, GPRC5B, HIBCH, POLM, FADS2, PSD2, SLC25A33, GPR107, MAT2A, SPRY2, THAP3, MARK3, TBC1D10A, LTBP3, SORCS2, AMZ2, MAGT1, TLCD4, TRPM3, FMNL2, TGFB2, SEMA6A, MAVS, RHOJ, SOX15, WDR41, FOXO3, ITPRIPL2, FBLN1, C1orf54, SLC44A2, EGFR, ALDH1L1, CYP2J2, CCNG1, DGLUCY, TMEM132A, SLC49A4, WDR11, ATF7, CEP135, ARHGAP5, GPR161, SAFB2, MPST, SMIM15, PDSS1, DBT, TOB1, CDK2AP2, BMP7, IDH2, MEGF10, TAX1BP3, KDM3A, ANAPC10, SUV39H1, NWD1, ZNF708, CNOT12, ELF1, FGFR2, SCARA3, LARP7, PLPP3, ALDOC, SLC25A18, PAICS, HSPB1, KMT2C, ARHGEF17, ARAP2, TRMT61A, C19orf44, ROBO3, CAPN5, GPAM, LYPLAL1, ARHGEF6, FGF2, FAH, S100A6, TAB1, GNL2, TXLNB, ZNF736, ACADVL, MTHFSD, C1orf21, VWCE, GRAMD1C, PALLD, PPP2R1B, MTSS2, POU3F3, UBR7, SLC39A12, COL28A1, LYRM1, MGST1, RIDA, THAP9, NDRG2, SEC22B, MKLN1, SMARCD3, CBS, CERS1, RRP8, CCNT1, PDK4, MFAP3L, OAF, TNC, DNAJB5, TPCN1, RAB31, GNG5, CCS, UBXN8, ELOVL5, SH3PXD2B, PLEKHB1, SYCP2, EEF1A1, TELO2, DNASE1L1, ZNF770, ADIRF, ADCYAP1R1, HMGN5, ALDH2, CXXC1, RFX4, NBPF15, GYS1, MR1, ACO2, IL17D, PPARA, ZNF518A, HEATR4, C6orf163, ZNF407, PRMT9, LTBR, CRB2, AP3S2, ID2, NINL, INPPL1, EFCAB11, FYN, FSTL3, IFI44L, CYREN, WIPF2, GAN, HDHD3, MCC, ZNF140, GSTM3, SOX9, COL27A1, ANKHD1, PARD3B, TOGARAM2, SHKBP1, SCRG1, RORA, NTRK2, DUS3L, CEBPZ, IRF3, TXNL4B, ZNF254, ENTREP1, UTRN, PRXL2A, RYR1, BCL2L13, DAPK1, CLCA4, ATP13A4, TRAK1, NSUN3, CD99, MAMSTR, C19orf18, LGI4, PPP2R5A, PRRT2, MAPK4, CAPN2, ETNPPL, SLC7A11, DPH6, ENGASE, MRPL27, TPD52L1, PRPF3, HRH1, ZNF649, DBI, CDIP1, DAG1, SRP14, TVP23C, PRTFDC1, ALDH6A1, SEC11C, H3-3B, WDR90, PRKX, PPIF, LCNL1, TCEANC2, ST6GALNAC3, FAM181B, SYNC, PRDX6, C5, IKZF2, GORASP1, IGSF1, TIPARP, ZBTB37, CIB1, ADGRG1, LRIG1, LRP1B, CHRDL1, ANKRD31, SCYL3, TIMM9, MORN2, UNG, ITGA6, PSAT1, MKRN3, HEY1, ZNF862, WDR59, STOM, KCNN3, C1S, RHOB, BHLHE40, MSX1, SLC3A2, TTC32, GABRB1, NPAS3, VILL, COA8, ST6GAL2, CDK12, ZNHIT6, LRP4, VCAN, HNMT, BLOC1S1, KIAA1958, SLC24A4, DAZAP2, GNA14, ZCWPW1, COMMD10, SGCD, MDGA1, PPP1R3E, NHS, PPDPF, ENOSF1, SLC39A13, OSBPL11, RIPK2, SLC2A4RG, CPT1A, ZBTB20, GPR75-ASB3, MYOM1, PDGFC, TPP1, P4HA2, ADGRA3, HSPA2, ZNF793, PLSCR4, ZNF780A, GABARAPL2, ZC3H12C, PPP1CC, SLC15A2, ZNF117, RASSF8, HSDL2, BCKDHB, FAT3, PHYHD1, CHCHD5, CHDH, PLCH1, EDNRB, TRIP6, STK3, ANGPT1

Column: 41380_2022_1621_MOESM2_ESM.xlsx-S1-gene_sets-ODC1
Caption: All **1**  Supplementary tables
Genes (1463): NUP107, NAPEPLD, FEZ1, TRIM2, RCBTB1, CARHSP1, RBAK-RBAKDN, TPP2, LRP10, ARAP2, COPB2, SEMA6A, G2E3, CD46, RCAN1, STK39, ZBTB37, LRRC37A2, SLAIN1, MAT2A, WWOX, CDKN1B, MIGA1, TARS3, EVI5L, DEPTOR, MACIR, MMS22L, CTTNBP2, PAAF1, DYNC1LI2, ZNF652, PIEZO2, C12orf76, VEZF1, BACE2, CYTH1, NDRG2, TYRO3, RAB4B, SLC25A13, MYLIP, MED30, SYTL2, BACE1, PRTFDC1, S100A1, GNAI1, SLCO3A1, USP40, ZSCAN30, SCHIP1, PDE8A, GPR137C, GPRC5B, COQ5, RASGEF1B, RETREG1, INTS7, RPP38, SHROOM4, ABCA8, SPTLC2, EXOC6B, CYP27A1, NIPAL3, GM2A, SP4, GANC, UNC5B, CNOT2, PPP2R2B, HMBS, NPC2, HEPH, SH3TC2, SVEP1, FAM3A, NDUFS7, HIBCH, RUFY2, TRAFD1, BLOC1S1, SYNJ2, RAPGEF3, TAS2R14, SMC2, DYSF, NALCN, RALGDS, PPIF, STAG2, SH3GL3, LGI3, HSP90AA1, PREX1, ZNF536, NOL4L, TMEM260, TRA2A, MAP7, ZNF738, SNX18, TBC1D12, SEC14L5, ZKSCAN1, ARPC5, CLDN11, CDIN1, UFL1, GNG7, SEMA4D, FAM53B, SCARB2, NFE2L2, NEO1, PDCD6IP, FAM107B, CBLB, CEP170, CCP110, ZNF280D, SLCO1A2, CA2, VPS35L, LGALS3BP, PRR11, RHOBTB1, ACER3, ZNF226, RYBP, KIAA1958, CRYAB, NHLRC3, HTRA1, MTMR2, FUZ, KIAA1755, PTPDC1, AGPAT4, COLGALT2, COL16A1, AZGP1, ADAP1, MYO15B, ZNF254, CGN, RMC1, ZNF688, MAP3K7, NDUFS2, UNC5C, TRPV3, ARMC10, BAZ2B, WSB1, CTNNA3, YES1, ANKRD13A, RELA, PIGT, NKX6-2, PLEKHH1, REEP3, FOXO1, HMG20B, USP1, ZCCHC24, COL4A5, C9orf85, RILPL1, PHACTR3, CLDND1, KBTBD3, PPDPF, EMC2, MBOAT2, DDI2, KMT2C, KAT2B, LANCL1, GCSH, LACC1, HBS1L, SC5D, LHPP, TJP1, TFEB, FAM133B, PIGN, NFASC, PEDS1, IDI1, ODR4, TALDO1, ADCK1, CREB5, TRAPPC10, ASPHD1, MTBP, SNX9, ZNF281, C5orf15, PRKCSH, ADAMTS4, POLA1, KCNMB4, HEXD, LCOR, DAD1, DENND11, GEMIN8, C21orf91, CERS4, WASHC3, PRKAB2, PLCL1, PPM1H, RHOU, OMA1, IPO13, TSEN15, TP53INP2, TMEM42, ST18, ELMOD3, QDPR, SNX22, DAPK2, MTDH, MAPK6, SUN2, FOLH1, TMEM18, FAAH, SYPL1, DOCK5, STAMBP, TMEM135, CTPS2, WDR83OS, VLDLR, PSTK, FANCL, SF1, ARID5B, NUP43, GATM, ZCWPW1, EDIL3, ABHD17B, USO1, KNOP1, ZNF644, INSIG1, ACSL4, LZTS2, LRRC8D, DOCK10, MAF1, NRDE2, SGK2, TMEM235, TOB2, TBC1D17, CPQ, SIRT2, CREB3L2, AGA, CLIC4, TOGARAM1, ENPP6, CEP85, KMT5C, SSNA1, ADCY5, PLPP2, LTN1, DPYSL5, MCAM, CETN3, CCDC88A, NFIX, CTNNA1, MAP6D1, SENP1, CD22, JOSD2, PLPPR1, PLP1, HTATIP2, NTM, TCHP, OTUD7B, NDST1, ZNF718, UBIAD1, SPOCK1, ZBED6, TRPC4AP, CHADL, SERINC5, UBL7, PHLPP1, ZFHX4, MEIS1, HSPA2, GATAD1, POC1B, SHROOM1, USH1C, PARP4, H2AC6, HDAC11, WWP2, TLE4, SCCPDH, TMC7, CDK19, HIP1R, POLR2I, SEPTIN10, SRPK2, SLC22A15, PWP2, RASSF4, PTGR2, CNNM4, UBE4B, SRP54, AKAP6, TMEM125, ZC3H11A, UBR3, PSME4, ZNF227, RBM48, ATAD3C, PKD2, C1orf122, HCN2, EZH1, LIPE, LRRC58, HHATL, FAF1, SEPTIN8, ZNF701, GRHPR, DNM2, GLIPR2, PHF5A, CERS2, CEP97, PCSK6, EVI2A, PRRC2C, APOD, CCNQ, SLC12A2, PALS1, BOK, MBNL2, UBE4A, CSF1, ABCA6, KCNH8, ZNF621, SLC6A8, KLHL24, PPP2R1B, FRMD5, ABL1, FAM221A, SEPSECS, ARRB1, KLF13, PPP1R16B, SCD, ADAM10, FGF1, PPA1, FDPS, TMBIM6, RPS6KA5, PAQR6, FKTN, MBP, HPF1, ITPK1, CAMK2N1, ZNF24, DNM3, ACSS2, CLN8, MYO9B, EPS15, CDK5RAP2, USP54, GLTP, KCNJ2, PIAS4, RNF5, SOX10, STAT2, HSD17B4, PIK3R4, CMTM5, HAPLN2, SWT1, AMER2, CHMP2A, PNPT1, OSBPL9, PPP4R2, LARP6, MTRR, SCD5, GALNT6, SGTA, RTN4, ISOC2, ERMARD, CPM, TESK2, ZBED8, TCF12, NAA25, STARD9, NACAD, TSNAX, GCA, ATG3, GAL3ST1, DMAC2L, PTS, RASGRP3, SELENOP, ELMO1, TBC1D13, HMOX2, CYB5A, PPM1B, NAGLU, DHFR2, RETSAT, HAUS5, ARHGAP21, GORASP2, ANAPC5, CYREN, PLD1, PLXNB1, PCDH9, PKP4, ACAT2, PLEKHG3, AIF1L, CLK1, RNF220, PHIP, GPBP1L1, AP3B1, AKAP19, VAMP3, AGTPBP1, APBB1, PPFIBP2, PFKFB4, TMCC2, ANKIB1, DIP2C, TRMT10A, ATP8A1, PEX1, TMC6, RASSF2, SEMA3C, LLGL2, TET1, CTDSP1, TMTC4, TBCA, NCBP3, HSD17B7, C11orf24, SIK3, UVSSA, GALNT13, NEK7, GJB1, AHR, SEMA7A, HHIP, PAK2, EPHB2, MEGF10, FNIP2, SMPD4, SASS6, TTF2, CXADR, LMTK1, IGSF8, ZNF620, ANK3, NAV1, HID1, MFSD12, TAX1BP3, ZNF397, KIF13A, SMG9, HIPK2, SLC13A3, SEMA4C, FMNL2, GNAO1, SLC12A9, TRIM59, ETFBKMT, SGMS1, ZNF208, WBP4, KLF3, PLA2G4C, EBLN2, POT1, ELF2, KLHL32, DEGS1, STRADA, KIF19, FRYL, TUBA1A, OGFOD1, RTKN, DUSP7, MTUS1, CDH20, ZNF608, FGFR1OP2, BBX, RNH1, PPP2R2A, CILK1, UGT8, EML2, SRPRB, FN3KRP, PIGK, HIP1, THAP5, OLIG1, ST3GAL5, TIMM17B, LDLR, RRBP1, SLF2, C10orf90, FSCN1, TTLL4, BBS2, SRD5A3, ARHGEF2, FARP2, ADO, SNX19, TKT, JAKMIP3, TDRD6, PTMA, C4orf36, BCL2L1, NEK3, IGSF11, KIF2A, SRRM1, NIPBL, MYLK, PEAK1, ITGAE, PLCXD1, MYO1E, ITGB8, FECH, AMD1, NFKBIB, COL9A2, GPM6B, DNAJB2, ATG4C, PPP1R12B, TF, GAMT, LAMA2, CTTN, TSPAN15, U2SURP, ZNF891, CHD1L, ADAM19, TTC7A, CNP, SDHA, MARCKSL1, SLC39A6, FOXN2, ADSS2, EEIG1, RAB30, SNX30, DACT3, GPR37, SALL1, CLCC1, RAD21, C2orf69, POLDIP3, RNF13, DSCAML1, ZFPL1, APP, TULP3, DPY19L4, ZNF189, EEPD1, LLGL1, HP1BP3, PTBP2, DLG2, TMEM123, ATG13, KLK6, KCTD4, ZNF704, BTBD8, TPRN, CHUK, CPEB2, LPAR1, KIF6, GLDN, WASHC5, RAB11B, ZNF649, GRID1, RASAL1, USP32, DICER1, TSC22D4, REST, ELMO2, CHD7, AGPS, TOM1L2, HR, IWS1, BACH2, CHN2, PAN2, CECR2, SLC25A51, RNF141, ERBB3, RFC1, CRYL1, SHTN1, CORO1C, ERMP1, NKAIN2, WASHC4, SLFN5, LDB3, CDK6, FCHO1, FN3K, PDE6B, NHERF1, SEPTIN4, DTD2, MRPS22, CERCAM, TMEM144, UTY, SH3PXD2B, ZNF480, NCSTN, THBS2, INF2, SMPD1, ACTN2, B3GAT1, CCDC122, CDK2AP2, PXMP4, POLR2F, PAQR8, ANO4, COMT, FAM171A1, ARL8A, RALGAPA1, DPF3, ANKRD65, ZNF260, UBAP1L, NT5DC1, SLC11A2, ANKRD39, TMCC3, SH3D19, NUP155, MAP4K5, SCAMP3, ILKAP, SLC27A1, DYNC1I2, CORO7, GATD3, LAMP1, NSMCE4A, BMP1, SRCIN1, GAB2, ZBED5, PIDD1, TECPR2, MFSD6, SAMD4B, C2orf68, FAT4, DOCK9, ZGRF1, CEP128, MYO10, EGLN3, ADIPOR2, BIN1, PROX1, TMEM63A, TPPP, SPATA13, MOSPD2, HACD2, SLC38A2, LRRC1, SHC4, ARIH2, PCCB, CARNS1, ENPP4, KIF13B, NFU1, NCKAP5L, PYCR2, RANBP17, ZNF638, ZNF717, ATF7, AOPEP, CCDC90B, TMEM258, LPGAT1, MRPL39, SVIP, LRP2, TMEM98, RAP1GDS1, GALC, CSTF2T, DTX4, CBFB, ZDHHC11, HNRNPA2B1, VRK2, ZNF678, C1orf198, STXBP3, CPNE2, ARHGAP1, AASS, MAPK8IP1, ATL3, TMEM59, OPALIN, HEMK2, ZC3H12C, CHKA, CBR1, OSBPL1A, PICK1, GLUL, FAM177A1, ICOSLG, LAMTOR1, KEAP1, TRMT61A, VPS37A, LYAR, PTPRD, CLDN15, TMTC2, EFCAB14, CORO2B, KCTD7, ELOVL6, NCAM1, ARHGEF1, SPNS2, PRUNE2, SBF1, ATF7IP, SNX1, WDFY2, PIM3, TZMP1, NADSYN1, STX4, ZNF708, SH3GLB2, CNDP1, GCLC, RFFL, GINM1, EMC10, GK5, AGO2, ARHGAP23, CD164, HMGXB4, FAXDC2, KCNK10, NDE1, VWA1, C6orf89, AP1G1, SPATA6, ACSL1, TMEM87A, PIGH, VSTM4, WHRN, MTMR10, NECTIN1, NDRG1, TRMT13, ENDOD1, CPEB1, PPP1R21, CABYR, APPBP2, ARFGEF3, CDKN1C, ZFP14, FRG1, FTL, LIMCH1, USP31, RADX, PPP1R14A, ERGIC2, INSR, TMEM151A, CNTNAP4, BAZ1A, MASTL, BNIP1, S100B, UBE2G1, GIPC1, ARHGEF37, RIF1, SGK1, PIGU, ATP10B, UACA, ZHX2, PLA2G6, PCDH10, COL9A3, THAP1, KIDINS220, MAP3K11, INIP, CCDC152, PAXBP1, UBE2E2, USP30, CALD1, TIAL1, USP16, LDLRAD4, CLIP4, PIP4K2A, DPYD, SYNGR2, ZNF761, DDR1, ZKSCAN8, LAYN, NUP133, CD82, RAP1A, DIP2A, GRM3, HNRNPDL, ZNF146, TMEFF2, KDM6A, PLAAT3, COMMD3, CRB2, TMBIM1, GSTZ1, FNBP1, RCAN3, CD9, CNKSR3, SARNP, MYH15, TBC1D8B, ADARB2, CWF19L2, RTTN, ZNF488, SECISBP2L, KIAA0930, ITCH, IQGAP1, ZDHHC2, MLH3, PTK2, NCOA7, PDE1C, MID1IP1, MPST, SMIM19, CBR4, CUEDC1, ASB7, RNF130, WDR89, PWWP2A, CNNM3, COBL, ANKH, CIRBP, MAD2L2, LARP7, TAPT1, DHX37, ENOPH1, RFTN2, SHKBP1, DNAJC6, PEX16, DIPK2A, COA4, APBB2, GTPBP6, MAG, P2RX7, SLC35A5, ZNF135, COPA, FBXO7, STMN1, TBCB, SLC24A2, BUB3, SBDS, BRCA1, JUND, DST, C18orf32, WDR20, BPTF, ZBTB44, SLC4A5, SLC44A1, CNDP2, ARMC1, CCNE2, BPNT2, ENPP2, PPP1R3F, USP47, GTF3C2, PRKX, ETAA1, SFSWAP, ROM1, ATP11C, LRRFIP2, EVA1C, MXI1, TMED7, UVRAG, ELOVL5, INTS15, MEGF9, SF3B2, CD55, FAM229A, PLEKHB1, ALCAM, DUSP22, GOLGA7, GPSM2, PCBP4, ZFYVE16, DHRS12, MCM8, GARRE1, SAR1B, TRMT10B, INTS13, ZNF471, SGCB, C1GALT1, SOX8, GREB1L, GAB1, TMEM184B, DHCR7, KLHL4, RALY, POU3F3, ZBED3, MKRN3, DIPK1A, NR2C2, LTAP1, SUGT1, FRMD4B, WIPF1, CLCN3, ZEB2, TLCD5, STARD10, AMN1, CLASP2, CYP2J2, EHMT1, SLC35B3, MAN2A2, ELAPOR2, MAGT1, NDC1, MSMO1, FNIP1, SEC11C, PRCD, PXK, PI16, SPECC1, SEMA3B, DIP2B, NCKAP5, DLG1, TUBD1, EFHD1, PMP2, NASP, FNTB, MAP4K4, CLCA4, DLC1, PACS2, SENP7, POMT2, CAVIN4, QRSL1, CADM4, PSEN1, SLTM, ERBIN, RAI14, QKI, TTC32, DYM, PHLDA3, CPOX, TRUB2, ELL2, NXPE3, ANLN, SEPTIN7, MYO1D, FAM131B, RHOG, PRR4, SLC25A1, IFT80, ACYP2, PTP4A2, OLIG2, POLR2D, ZNF431, WDR59, PIGP, PLIN3, MYRF, FBXO32, TCP11L2, RTCA, MIS12, DPYSL2, DOCK1, PEX5L, ZNF234, MMAB, RIMOC1, IKZF2, DAZAP1, UFSP2, ZNF274, PLLP, DIXDC1, TMEM128, TTLL7, TXNL4B, CLCN4, ARHGAP22, PHACTR4, ASTE1, SPP1, SGK3, RTF2, PTPRK, CHRAC1, TAB1, BIRC6, TCEAL7, VKORC1, GUSB, BDH2, CZIB, EFS, PIK3C2B, BCAS1, NMRAL1, CUTC, PDCL, KDM5D, MPC1, ATP7A, PIGM, EPB41L3, PTGDS, SQLE, ARRDC2, LMF1, SLC5A11, THAP6, CIPC, ADD1, FNTA, L3MBTL4, INPP1, OARD1, RAD18, FAN1, ITGA2, SPG11, NICOL1, SPART, NOL11, GTF2H2C, TMEM165, PDK4, FHIT, KRIT1, NUDT12, PHF19, LITAF, LBR, SMC4, ATP11A, FTH1, RNASE1, TGDS, OTUD7A, PRMT2, MYO6, SH3KBP1, KIAA1586, ZNHIT1, OFD1, MAN2A1, NOL8, MAL, RGCC, ERMN, ASPA, CSE1L, WDPCP, THEMIS2, BORCS5, TUBB4A, ATM, KCNJ10, LRP4, KRCC1, SPRTN, MYO18A, MVB12B, GTF2IRD2, BRF1, SLK, CAT, NTNG2, LSS, GTF2IRD2B, CASP2, PHGDH, ZNF358, PI4K2B, EFNA1, EFCAB11, NCAPD2, DENND5A, MDM4, DAAM2, TATDN3, MRPL48, PPP2R3A, TTL, AFMID, CDC42EP1, PGAP2, TMED10, ELAVL3, WSCD1, TTYH2, HEPACAM, VMA12, NIPA1, PCYT1B, HBP1, THAP9, SMAD5, SLC31A2, ZNF83, CDC42BPA, HIRIP3, ICE2, ZNF565, COL11A2, ROBO1, CISD2, LIG1, MTMR7, SLC22A23, MVK, ST3GAL4, RDX, PHYHIPL, CSRP1, CEP44, FUCA2, APIP, ADORA1, YJU2B, DDRGK1, RAPGEF5, YWHAQ, ABCG1, SMARCA5, PACC1, MSH6, AGO3, FDFT1, PAQR4, LIAS, TMPRSS5, TJP2, ARHGEF10, ZNF460, ZNF676, NPIPB15, ZDHHC9, TRAF1, RHBDL2, CFL2, ZC3H6, JAM3, KIRREL3, SEMA6D, MOG, CCDC82, NPC1, PLOD3, DOHH, CDK17, LIN54, TARDBP, PHLDB1, C5, SNX29, SORCS2, PMF1, NKX2-2, ELOVL1, MSANTD2, VSTM2B, TP53TG5, FAR1, KCTD18, ZSCAN29, DAZAP2, SLC35B2, IQCK, LZIC, ZZZ3, TRAM1L1, KIZ, FA2H, STX16, SPOCK3, HS3ST5, ANKRD44, MATN2, PALM2AKAP2, GJC2, ELF1, LIPA, LAMP2, FBN1, THAP2, DHCR24, APLP1, ZNF451, HSD17B12, PADI2, GNPTG, RBPJ, CAPZA1, TXNIP, S1PR5, PMP22, MTURN, TCFL5, HYCC1, PICALM, STRN, ZNF430, PDZD8, DORIP1, SELENOS, PFDN2, GIN1, HARS2, GSN, SPAG9, ZNF415, SLC48A1, HIKESHI, MINDY1, CNTN2, NENF, UHRF2, TJAP1, DSEL, MOBP, CLMN, CDC14B, YPEL2, ALDH6A1, FAM114A1, MSANTD3, STMN4, XPO6, PSAT1, POLK, CCDC112, PPP1R3E, CGGBP1, SMG5, PON2, INTS4, FBXO25, ZSWIM6, FIS1, UMAD1, MYH7B, AMOTL2, LIMA1, BEST1, EIF2D, SFT2D1, PDGFA, UBE2Z, GOLGA5, FADS1, ERF, MPP2, NPHP3, CDH19, LDLRAP1, SERAC1, ARID2, THNSL2, RNF144A, FAM124A, SLC71A1, PSRC1, GPBP1, KDSR, YBEY, ABCA2, OSTF1, RBM22, RNF8, EMSY, IL1RAPL1, ZDHHC11B, ZNF555, LYPLAL1, ST6GALNAC3, AMPD3, ENOX2, ZBTB17, DCAF17, FGFR2, CGRRF1, TANC1, TGFA, CDK18, KTN1, FUT8, SLC25A26, TMEM41B, SESTD1, PPP2R5A, PRRG1, ROGDI, RAB40B, CLASRP, SORT1, AGAP1, ENOSF1, PDE4B, IVNS1ABP, GDE1, ASIC3, UTP20, FAM13C, OMG, SREBF1, ZDHHC20, SLC38A9, TULP4, MFAP3L, MOB3B, NUMA1, SFRP1, MARCHF1, ABCD3, RAB14, TRAPPC6A, ITPKB
